Paper: PMC7370692
Source: Rummagene, which extracts columns of genes from supplementary tables. Genes are given as human symbols even where the study used another organism, and not in the table's order.

Column: Table_3.XLSX-Sheet1-Table_S3_Related_to_Figure_1_Table_showing_37_genes_highly_related_with_AC092580_4
Caption: we selected 37 genes that were highly related with AC092580.4 as a gene set (**Supplementary Table S3**)  Thirty-seven genes highly related with AC092580.4  Click here for additional data file
Genes (37): SLA2 IL2RG PRF1 ZNF683 GZMA CXCR6 NKG7 FASLG CST7 SIT1 CD244 PTPN7 CD3D LCK CD8A CD8B SIRPG IFNG IL18RAP CTSW CD2 PDCD1 GZMH CCL5 CD96 IL12RB1 GNLY TBX21 UBASH3A ARHGAP9 APOBEC3G GZMB SP140 CD3E TIGIT CD7 CD247

Column: Table_1.xlsx-Sheet1-Unnamed_1
Caption: TFF3 with a threshold of FDR < 0.05 and absolute log2(fold change) > 1 (**Supplementary Table S1**)  Five statistically significantly dysregulate genes among identified subgroups  Click here for additional data file
Genes (5): CXCL13 CXCL9 IGLL5 AGR3 TFF3

Column: Table_5.xlsx-Sheet1-Table_S5_Related_to_Figure_1_Table_showing_30_statistically_significantly_mutated_genes_among_identified_subgroups
Caption: Pan-Gyn tumor samples, including 18 neoantigen gene sites of greater interest (Figure 2 and **Supplementary Table S5**)  Thirty statistically significantly mutated genes among identified subgroups  Click here for additional data file
Genes (30): PIK3CA MAP2K4 FBXW7 TAF1 RPL22 KRAS SPOP ACVR2A NF1 FGFR2 ISG20 B2M RUNX1 PIK3R1 PTEN WDR44 IL24 CASP8 PPP2R1A ARID1A MAP3K1 CHD4 CTCF CDH1 TP53 ARID5B RNF43 GATA3 PCGF6 TMEM167A
